Paper: PMC11647895
Gene lists read by software from the paper's tables and supplementary files (Rummagene). Names were converted to human gene symbols, whatever the organism studied; row order is not kept.

Column: jm4c02019_si_002.pdf-3-Analysis_Group
Genes (16): DYRK2, PIM1, FGFR2, CAMK2D, PAK4, BMPR2, TTK, NEK2, CAMKK2, BRAF, STK39, STK4, TLK1, SRPK3, NQO2, AAK1

Column: jm4c02019_si_002.pdf-3-Analysis_Group_1
Genes (14): MAPK10, CSNK1E, MARK3, EPHB1, GAK, DYRK1A, GSK3B, SRPK2, CDKL1, CSNK1D, SLK, MAP2K4, PAK1, DCLK1
